Source: Rummagene, which extracts columns of genes from supplementary tables. Genes are given as human symbols even where the study used another organism, and not in the table's order.

Genes (15): ACKR2, ARHGEF15, ATP5PF, BAG6, C6orf47, CLIC1, F2, F3, F5, F7, F8, GPANK1, MSH5, PRB3, UBA7
Column: 42003_2026_10572_MOESM1_ESM.pdf-1-NO

Genes (7): FOXP1, GAPDH, JUNB, SOX4, TWIST2, ZEB1, ZEB2
Column: 42003_2026_10572_MOESM1_ESM.pdf-4-TWIST1

Paper: PMC13724730
